Source: Rummagene, which extracts columns of genes from supplementary tables. Genes are given as human symbols even where the study used another organism, and not in the table's order.

Genes (111): ATM, KMT2B, MLH1, BRIP1, PTPRT, FUBP1, CUX1, FAT1, AXIN1, INPPL1, CTCF, BAP1, ATXN7, HLA-B, ARID1A, PPM1D, FLCN, PTCH1, TP53, SPRED1, CDH1, BRCA2, SMARCA4, BCORL1, FBXW7, RECQL4, CREBBP, EGFR, FANCD2, INPP4B, TCF4, CDKN2A, CASP8, SESN1, NBN, KMT2D, PIK3R1, ERBB2, NOTCH3, MRE11, ATR, KMT2C, NOTCH1, PTPRD, APC, B2M, NF1, CDS1, DDX3X, ZFHX3, ECT2L, ERF, CDK12, INHA, BCL10, TP53BP1, CDKN1B, TET2, TEP1, NRAS, SPEN, GRIN2A, CD58, EPHA7, CTNNB1, NOTCH4, BLM, TP63, SMO, ARID3A, ARID4A, PIK3CA, ARID1B, PTEN, MSH3, RHOA, IRF1, PTPRS, RAD50, RASA1, FBXO11, TSC1, TGFBR1, CHEK1, AXIN2, JARID2, MSH6, KMT2A, TOP1, SCG2, JAK1, MAP2K1, LZTR1, ESCO2, HLA-A, RNF43, PIK3R3, XRCC2, PPP6C, SLX4, ASXL1, CYLD, TET1, RECQL, MGA, KRAS, CIC, ATRX, SMAD4, TGFBR2, RTEL1
Column: 41467_2021_25122_MOESM4_ESM.xlsx-Data_S1-Supplementary_Dataset_1_Profile_of_somatic_mutations_in_oncogenes_determined_based_on_OncoKB
Caption: in GCs, we established a GC PDX cohort, consisting of 32 PDX cases from 3**1**  Supplementary Dataset 1

Paper: PMC8355375
